Paper: PMC4235479
Gene lists read by software from the paper's tables and supplementary files (Rummagene). Names were converted to human gene symbols, whatever the organism studied; row order is not kept.

Column: tacg-7-221.nxml--Gene
Caption: 2013, Leigh syndrome can be caused by mutations in more than 35 different genes (**Table 2**)  Genes known to be associated with Leigh syndromeBCS1LC12ORF65COX10COX11COX15FOXRED1GFM1LRPPRCMT-ATP6MT-ND1MT-ND2MT-ND3MT-ND4MT-ND5MT-ND6MT-TKMT-TL1MT-TVMT-TWNDUFA1NDUFA2NDUFA4NDUFA9NDUFA10NDUFA11NDUFA12NDUFAF2NDUFAF5NDUFAF6NDUFS1NDUFS2NDUFS3NDUFS4NDUFS7NDUFS8NDUFV1PDHA1PDHBPDHXPDSS2PET100SCO2SDHASDHAF1SLC19A3SUCLA2SUCLG1SURF1TACO1TTC19UQCRQ
Genes (46): BCS1L, COX10, COX11, COX15, COXFA4, FOXRED1, GFM1, LRPPRC, MT-ATP6, MT-ND1, MT-ND2, MT-ND3, MT-ND4, MT-ND5, MT-ND6, NDUFA1, NDUFA10, NDUFA11, NDUFA12, NDUFA2, NDUFA9, NDUFAF2, NDUFAF5, NDUFAF6, NDUFS1, NDUFS2, NDUFS3, NDUFS4, NDUFS7, NDUFS8, NDUFV1, PDHA1, PDHB, PDHX, PDSS2, PET100, SCO2, SDHA, SDHAF1, SLC19A3, SUCLA2, SUCLG1, SURF1, TACO1, TTC19, UQCRQ
